Source: Rummagene, which extracts columns of genes from supplementary tables. Genes are given as human symbols even where the study used another organism, and not in the table's order.

Genes (6): GAPDH IL10 IL1B TXNL1 GPX1 GPX3
Column: cddis2012168a.nxml--Description
Caption: similar expression patterns of miR23b and NOX4, and inflammatory factors, GPX1, GPX3, and TXNL1 (**Table 2**)  Relative expression of functional gene cluster before and after anti-miR23b and anti-miR23b/si-NOX4 infusion in injured spinal cord tissueTarget genesmiR 23bNOX4Inflammatory cytokinesED1COX2TNF-aIL-1βRedox scavengersGPX3TXNL1GABA enzymeGAD65GAD67GAPDH

Paper: PMC3542604
